Paper: PMC3471686
Gene lists read by software from the paper's tables and supplementary files (Rummagene). Names were converted to human gene symbols, whatever the organism studied; row order is not kept.

Column: zbc35470.nxml--Receptor
Caption: receptors containing a positively charged residue at II:20/2.60. In total, we identified 29 receptors (**Table 2**)  The 29 human 7TM receptors containing an Arg or a Lys at position II:20/2.60The receptor name, any commonly used aliases, type (Arg or Lys), and generic number of the residue at II:20/2.60, endogenous agonist(s), and G-protein coupling are presented. Ligand abbreviations: 2-AG, 2-arachidonoylglycerol; ANM, anandamide; fMLP, formyl-Met-Leu-Phe; FPP, farnesyl pyrophosphate; LCFA, long chain fatty acid; LPA, lysophosphatidic acid; LPI, lysophosphatidyl-l-inositol; lyso-PS, lysophosphatidyl-l-serine; NAG, N-arachidonoylglycine; S1P, sphingosine 1-phosphate; SCFA, short chain fatty acid. The parentheses around the GPR55 ligands denote discrepancy among published studiesHG55HG57GPR183GPR40GPR43GPR41FPRH1FKSG80GPR95H963FKSG79GPR23, P2Y9GPR92, GPR93P2Y5SNSR6TG1019P2Y(ADP)GPR86, GPR94GPR105
Genes (21): P2RY10, HCAR1, GPR18, P2RY14, P2RY12, GPR20, LPAR4, OXER1, GPR34, FFAR3, FFAR1, GPR171, FPR3, GPR87, GPR174, LPAR5, GPR183, P2RY13, FFAR2, GPR55, GPR17

Column: zbc35470.nxml--Aliases
Genes (14): GPR171, LPAR6, OXER1, FFAR2, FFAR3, FFAR1, GPR174, MRGPRX4, P2RY12, GPR87, P2RY14, CYSLTR2, GPR183, HCAR1
